Paper: PMC8763659
Source: Rummagene, which extracts columns of genes from supplementary tables. Genes are given as human symbols even where the study used another organism, and not in the table's order.

Column: MOL2-16-347-s002.docx-0-DEGs_Up
Caption: four hypoxia genes according to single‐cell signatures described by Puram et al. [5] (Table **S5**)  Table S5. Gene lists of up‐ and down‐regulated genes in the TCGA, MDACC and FHCRC cohorts identified using DESeq, edgeR and limma/limma‐voom algorithms and pEMT‐Singscorelow patients (lower 40%) as baseline to compare with pEMT‐Singscorehigh patients (upper 40%)  Click here for additional data file
Genes (89): ABL2, ACOT9, ACTN1, ADAM12, ADAMTS12, AMIGO2, ANXA5, APBB2, APP, ARL4C, BEND6, BGN, CD109, CHST11, CHST15, CLSTN1, COL12A1, COL17A1, COL1A1, COL4A6, COL5A1, COL5A2, CSPG4, CTSV, DCBLD2, DKK3, EMC1, EVA1A, EXT2, F2R, F3, FKBP14, FKBP9, FN1, GALNT10, GALNT2, GJA1, GPR39, GPX8, HTRA1, IKBIP, IL11, INHBA, ITGA6, ITGAV, IVNS1ABP, KDELR3, LAMA3, LAMB1, LAMB3, LAMC2, LOXL2, LPCAT1, MFAP2, MICAL2, MMP1, MMP10, MMP9, MYH9, MYO1B, NEK6, NRP2, PDGFC, PDPN, PLAU, PLEK2, PLOD2, PMEPA1, PRSS23, PTGFRN, PTHLH, PTK7, RTTN, SERPINE1, SERPINE2, SERPINH1, SFXN3, SKIL, SLC39A14, SMIM3, SNAI2, SORL1, SUGCT, TES, TGFBI, TNFAIP6, TNFRSF12A, TRIO, TSHZ3
